Paper: PMC10786699
Source: Rummagene, which extracts columns of genes from supplementary tables. Genes are given as human symbols even where the study used another organism, and not in the table's order.

Column: jci-134-169241-s098.xlsx-Figure_2g-h-Unnamed_0
Genes (739): ADNP, ADNP2, AEBP1, AEBP2, AHCTF1, AHR, AKAP8, AKAP8L, AKNA, ALX1, ALX3, ANKZF1, AR, ARID2, ARID3A, ARID3C, ARID5A, ARID5B, ARNT, ARNT2, ASCL2, ASH1L, ATF1, ATF2, ATF3, ATF4, ATF5, ATF6, ATF7, ATMIN, ATOH7, ATOH8, BACH1, BACH2, BARX2, BATF, BATF2, BATF3, BAZ2A, BAZ2B, BBX, BCL11B, BCL6, BCL6B, BHLHA15, BHLHE22, BHLHE40, BHLHE41, BMAL1, BMAL2, BNC1, BNC2, BPTF, CAMTA1, CAMTA2, CASZ1, CBX2, CC2D1A, CCDC17, CDC5L, CDX1, CEBPA, CEBPB, CEBPE, CEBPG, CEBPZ, CENPA, CENPB, CENPT, CGGBP1, CHCHD3, CIC, CLOCK, CPEB1, CREB1, CREB3, CREB3L1, CREB3L2, CREB3L4, CREB5, CREBL2, CREBZF, CREM, CSRNP1, CSRNP2, CSRNP3, CTCF, CTCFL, CUX2, CXXC1, CXXC4, DACH1, DACH2, DBX2, DEAF1, DLX6, DMBX1, DMRT3, DMTF1, DNMT1, DNTTIP1, DOT1L, DPF1, DPF3, DR1, DRAP1, DZIP1, E2F1, E2F2, E2F3, E2F4, E2F5, E2F6, E2F7, E2F8, E4F1, EBF1, EBF2, EBF3, EBF4, EEA1, EGR1, EGR2, EGR3, EHF, ELF1, ELF2, ELF3, ELF4, ELF5, ELK1, ELK3, ELK4, EMX2, EOMES, EPAS1, ERG, ESR1, ESR2, ESRRA, ESRRG, ETS1, ETS2, ETV1, ETV2, ETV3, ETV4, ETV5, ETV6, EVX1, FBXL19, FIZ1, FLI1, FLYWCH1, FOS, FOSB, FOSL1, FOSL2, FOXA1, FOXC1, FOXC2, FOXD1, FOXD3, FOXD4, FOXF1, FOXH1, FOXI2, FOXJ1, FOXJ2, FOXJ3, FOXK1, FOXK2, FOXL1, FOXM1, FOXN1, FOXN2, FOXN3, FOXN4, FOXO1, FOXO3, FOXO4, FOXP1, FOXP2, FOXP3, FOXQ1, FOXS1, GABPA, GATA1, GATA2, GATA3, GATA5, GATA6, GATAD2A, GATAD2B, GBX1, GBX2, GFI1, GLI1, GLI2, GLI3, GLIS1, GLIS2, GLIS3, GLYR1, GMEB1, GMEB2, GPBP1, GPBP1L1, GRHL1, GRHL2, GRHL3, GSC, GTF2B, GTF2I, GTF2IRD1, GTF2IRD2, GTF3A, GZF1, HAND1, HAND2, HBP1, HDX, HES1, HES2, HES6, HES7, HEY2, HEYL, HHEX, HIC1, HIC2, HIF1A, HIF3A, HINFP, HIVEP1, HIVEP2, HIVEP3, HLF, HLX, HMBOX1, HMG20A, HMG20B, HMGA1, HMGA2, HNF1B, HNF4G, HOMEZ, HOXA1, HOXA13, HOXA3, HOXA5, HOXA6, HOXB1, HOXB3, HOXB4, HOXB5, HOXB6, HOXB7, HOXB8, HOXC10, HOXC11, HOXC13, HOXC6, HOXD1, HOXD11, HOXD13, HOXD3, HSF1, HSF2, HSF4, HSF5, IKZF1, IKZF2, IKZF3, IKZF4, IKZF5, INSM1, IRF1, IRF2, IRF3, IRF4, IRF5, IRF6, IRF7, IRF8, IRF9, IRX3, IRX5, IRX6, ISL1, JAZF1, JDP2, JRK, JRKL, JUN, JUNB, JUND, KCMF1, KCNIP3, KDM2A, KDM2B, KDM5B, KIN, KLF10, KLF11, KLF12, KLF13, KLF15, KLF16, KLF17, KLF2, KLF3, KLF4, KLF5, KLF6, KLF7, KLF8, KLF9, L3MBTL3, L3MBTL4, LBX2, LCOR, LCORL, LEF1, LHX1, LHX2, LHX4, LHX6, LIN54, LMX1A, LTF, LYL1, MAF, MAFB, MAFF, MAFG, MAFK, MAX, MAZ, MBD1, MBD2, MBD4, MBD6, MBNL2, MECOM, MEF2A, MEF2B, MEF2C, MEF2D, MEIS1, MEIS2, MEIS3, MEOX1, MEOX2, MESP1, MGA, MITF, MKX, MLX, MLXIP, MNT, MNX1, MSC, MSX1, MSX2, MTF1, MTF2, MXD1, MXD3, MXD4, MXI1, MYB, MYBL1, MYBL2, MYC, MYCN, MYNN, MYPOP, MYSM1, MYT1, MYT1L, MZF1, NACC2, NAIF1, NCOA1, NCOA2, NCOA3, NFAT5, NFATC1, NFATC2, NFATC3, NFATC4, NFE2, NFE2L1, NFE2L2, NFIA, NFIB, NFIC, NFIL3, NFIX, NFKB1, NFKB2, NFX1, NFXL1, NFYA, NFYB, NFYC, NKRF, NME2, NPAS1, NPAS2, NPAS3, NPAS4, NR1D2, NR1H3, NR1H4, NR1I2, NR1I3, NR2C1, NR2C2, NR2F1, NR2F2, NR2F6, NR3C1, NR3C2, NR4A1, NR4A3, NR5A2, NR6A1, NRF1, NRL, OSR1, OSR2, OTX1, OVOL1, OVOL2, PA2G4, PATZ1, PAX5, PAX6, PAX9, PBX1, PBX3, PBX4, PCGF2, PCGF6, PDX1, PEG3, PGR, PHF1, PHF19, PHF20, PHF21A, PIN1, PITX1, PITX2, PITX3, PKNOX2, PLAGL1, PLAGL2, PLSCR1, POGK, POU2AF1, POU2F2, POU2F3, POU3F1, POU5F1, POU6F2, PPARA, PPARG, PRDM1, PRDM10, PRDM15, PRDM16, PRDM2, PRDM4, PRDM5, PRDM6, PRDM8, PREB, PRMT3, PROX1, PRR12, PRRX1, PRRX2, PURA, PURB, PURG, RAG1, RARA, RARB, RARG, RBAK, RBCK1, RBPJ, REL, RELA, RELB, REPIN1, REST, REXO4, RFX1, RFX3, RFX5, RFX7, RFX8, RLF, RORA, RORB, RORC, RREB1, RUNX2, RUNX3, RXRA, RXRB, RXRG, SAFB, SAFB2, SALL1, SALL2, SALL4, SATB1, SCMH1, SCML4, SETBP1, SETDB1, SETDB2, SGSM2, SHOX2, SIM2, SIX1, SKI, SKIL, SMAD1, SMAD3, SMAD4, SMAD5, SMAD9, SNAI1, SNAI2, SNAI3, SNAPC2, SNAPC4, SON, SOX10, SOX11, SOX12, SOX13, SOX15, SOX17, SOX18, SOX2, SOX21, SOX30, SOX4, SOX5, SOX6, SOX7, SOX8, SOX9, SP1, SP100, SP110, SP140, SP2, SP3, SP4, SP5, SP6, SPDEF, SPEN, SPI1, SPIB, SRCAP, SREBF1, SREBF2, SRF, STAT1, STAT2, STAT3, STAT4, STAT5A, STAT5B, STAT6, TAL1, TBP, TBPL1, TBX1, TBX18, TBX19, TBX2, TBX20, TBX21, TBX3, TBX4, TBX5, TBX6, TCF12, TCF15, TCF20, TCF21, TCF23, TCF3, TCF4, TCF7L1, TEAD1, TEAD2, TEAD3, TEAD4, TERF1, TERF2, TET1, TET2, TET3, TFAP2A, TFAP2B, TFAP2C, TFAP4, TFCP2, TFCP2L1, TFDP1, TFDP2, TFE3, TFEB, TFEC, THAP1, THAP11, THAP3, THAP4, THAP6, THAP7, THRA, THRB, THYN1, TIGD2, TIGD3, TIGD4, TIGD5, TLX1, TLX3, TMF1, TOPORS, TRERF1, TRPS1, TSC22D1, TSHZ1, TSHZ2, TSHZ3, TTF1, TWIST1, TWIST2, UBP1, USF1, USF2, VAX2, VDR, VEZF1, WIZ, WT1, XBP1, XPA, YBX1, YBX2, YY1, YY2, ZBED3, ZBED4, ZBED5, ZBTB1, ZBTB10, ZBTB11, ZBTB12, ZBTB16, ZBTB17, ZBTB2, ZBTB20, ZBTB22, ZBTB24, ZBTB25, ZBTB26, ZBTB3, ZBTB32, ZBTB33, ZBTB34, ZBTB37, ZBTB38, ZBTB39, ZBTB4, ZBTB40, ZBTB41, ZBTB42, ZBTB43, ZBTB44, ZBTB46, ZBTB48, ZBTB49, ZBTB5, ZBTB6, ZBTB7A, ZBTB7B, ZBTB7C, ZBTB8A, ZBTB8B, ZBTB9, ZC3H8, ZEB1, ZEB2, ZFAT, ZFHX3, ZFHX4, ZFP1, ZFP14, ZFP2, ZFP3, ZFP62, ZFP64, ZFP90, ZFP91, ZFP92, ZFPM1, ZFPM2, ZFX, ZGLP1, ZGPAT, ZHX1, ZHX2, ZHX3, ZIC5, ZKSCAN1, ZKSCAN2, ZKSCAN3, ZKSCAN5, ZMAT1, ZSCAN12, ZSCAN2, ZSCAN20, ZSCAN29, ZXDB, ZXDC
